Paper: PMC6344127
Source: Rummagene, which extracts columns of genes from supplementary tables. Genes are given as human symbols even where the study used another organism, and not in the table's order.

Column: v1.xml-Table_3-Cytokine
Genes (5): CCL17, CRP, IL10, IL15, VEGFD
